Paper: PMC8586678
Gene lists read by software from the paper's tables and supplementary files (Rummagene). Names were converted to human gene symbols, whatever the organism studied; row order is not kept.

Column: CAS-112-4553-s002.docx-0-Gene
Caption: results were normalized to glyceraldehyde‐3‐phosphate dehydrogenase (GAPDH). The primer sequences are listed in Table **S1**  Table S1‐S2  Click here for additional data file
Genes (17): IFI27, CD44, MMP9, THPO, CDK4, CXCL8, CDK6, RB1, CXCL3, CCL5, CCL20, CXCR2, BMF, FBP1, IL6, MMP7, GAPDH

Column: CAS-112-4553-s002.docx-1-ID
Caption: results were normalized to glyceraldehyde‐3‐phosphate dehydrogenase (GAPDH). The primer sequences are listed in Table **S1**  Table S1‐S2  Click here for additional data file
Genes (151): TNFAIP3, PIP4K2C, FAM9B, SCN1B, GREB1, PTGS2, CEACAM7, CXCL1, UHMK1, CD24, DSEL, SCOC, TNFAIP8, C17orf58, AKR1C4, DDAH1, ABCA13, P2RY6, POMGNT2, TSEN15, HMGA2, MBTPS2, OLFML1, FGFBP1, TRMT6, LITAF, STRADB, FAM114A2, MCF2L, PLCH2, TRIM31, EIF4EBP2, LRRC73, LOC124900467, MRPL35, EPB41L3, IQCN, SLC35D2, FBP1, COL5A2, MYBPC3, YTHDF3, PIGK, HPCAL4, C4A, RIGI, ASRGL1, RARRES1, IL33R, MYO1A, LAMA4, TARDBP, OSTM1, NMI, C4B, LMBR1L, CCL20, KANK3, MOB4, EBI3, CTDSPL, MMP7, DRGX, CXCL3, ATP2B4, EEA1, NGRN, PANX2, SLC45A1, NUPR1, RGPD5, SLC6A9, NNMT, AOC2, CCNE2, CXCL2, MCTS1, SRPX2, TRIM36, ACAA1, KITLG, ELL2, ICOSLG, CHST13, MEOX1, NR2E3, TDG, SDC4, ZNF670, DAPP1, SQOR, CAAP1, PLEKHH1, STARD4, ACTA2, UGT1A7, RARRES2, TMTC1, RTKN2, IL6, LOC102724594, MEFV, INHBE, TMEM52B, EHF, LPGAT1, S100A14, NDC1, OLR1, CYP2W1, EPS8L3, TXNIP, ATP6AP2, ZNF775, BABAM1, FAM111B, H2BC18, BORCS7, GDAP1, AKR1B10, ANK3, NUCLEOLIN, DIO2, EPDR1, RDH14, GNPDA1, TCIM, DTD1, HNF4A, PSMB2, HSD17B7, CPED1, ATXN1, IGFBP1, PRR19, PPP1R14D, GLO1, SAA1, CLCN4, CDH4, SGPP1, POF1B, RNF38, CYP1A1, CXCL8, CGN, LOX, MUC17, PADI3, TOMM5, SLC7A7

Column: CAS-112-4553-s002.docx-1-gene_name
Caption: results were normalized to glyceraldehyde‐3‐phosphate dehydrogenase (GAPDH). The primer sequences are listed in Table **S1**  Table S1‐S2  Click here for additional data file
Genes (150): CLCN4, LAMA4, OSTM1, CTDSPL, TMTC1, TARDBP, ATP2B4, NR2E3, ACAA1, CHST13, NGRN, CXCL2, MYBPC3, CXCL3, PADI3, GLO1, ZNF670, NNMT, EPDR1, SLC45A1, TCIM, RNF38, PPP1R14D, MOB4, GNPDA1, STRADB, MCF2L, MCTS1, DSEL, MYO1A, DRGX, AKR1B10, DDAH1, FAM114A2, RGPD5, ANK3, STARD4, SCN1B, FBP1, KANK3, PLCH2, CCL20, HSD17B7, TNFAIP8, CXCL8, TXNIP, MMP7, ATP6AP2, SRPX2, TRIM36, CGN, PTGS2, HPCAL4, TOMM5, GDAP1, LOX, RDH14, EPB41L3, TDG, MUC17, S100A14, RIGI, NMI, MBTPS2, PRR19, PSMB2, UGT1A7, SLC35D2, TSEN15, INHBE, SCOC, EEA1, EBI3, CCNE2, NUCLEOLIN, OLFML1, TRMT6, CAAP1, SDC4, ASRGL1, CXCL1, NDC1, RARRES2, RARRES1, SLC7A7, ELL2, SGPP1, FGFBP1, AKR1C4, IL33R, DTD1, DAPP1, IL6, ACTA2, CYP1A1, BABAM1, HMGA2, TRIM31, KITLG, PANX2, POF1B, OLR1, POMGNT2, CYP2W1, BORCS7, PIGK, NUPR1, TMEM52B, CD24, COL5A2, LMBR1L, LOC102724594, SLC6A9, SQOR, C4B, IQCN, SAA1, ZNF775, YTHDF3, EHF, MEFV, EIF4EBP2, AOC2, C17orf58, CPED1, C4A, FAM111B, DIO2, HNF4A, ATXN1, LPGAT1, H2BC18, ICOSLG, EPS8L3, LITAF, CEACAM7, RTKN2, PLEKHH1, FAM9B, GREB1, CDH4, LRRC73, TNFAIP3, UHMK1, MRPL35, IGFBP1, P2RY6, PIP4K2C, MEOX1, ABCA13
